Paper: PMC5062319
Source: Rummagene, which extracts columns of genes from supplementary tables. Genes are given as human symbols even where the study used another organism, and not in the table's order.

Column: supp_msw144_Supplementary_Tables.xlsx-TableS3-Gene_Symbol
Caption: Supplementary Data
Genes (376): IL10RB GPRIN2 OVCH1 OR7G3 CYP4X1 PMVK RIBC1 NOX1 CCDC57 C6orf141 OR12D3 C1orf87 RGL3 LCA5 OR2D2 PIGV CCL16 FSCN3 UGT2B17 MAGEB4 MCHR2 ICAM1 EPS8L3 TIGD3 CDHR4 GLOD4 FAM204A PGLYRP1 SH2D6 SPHKAP C2orf80 CLCA4 GZMB KLF5 HBD SYNE4 OR5M11 MROH8 OR13F1 OR1E2 GJA10 FETUB HSD17B3 ZNHIT2 PLEKHO2 PGLYRP2 TBL2 IFI44 EVI5 FCRLA ERICH5 CEACAM18 OR52E8 GPR50 SCGB2A2 MAP3K19 IFNA16 ODC1 SLC17A3 PKD2L1 NOL11 GIMAP7 FOXI1 C12orf71 CYP4B1 DUSP12 SPN SAXO2 RITA1 KLRC1 KIAA0825 SNAPC2 SCAND1 SPAG5 NUCB1 HLA-B DPEP2 MSRB2 CCL5 DNASE2B KIAA1328 MAVS SEMA4G SHISA5 CCDC30 KPRP GGACT OR52H1 CCDC66 THPO UBL5 FAM3D LCN8 MCM10 AQP8 OR10R2 CD55 DNAJB1 OR8A1 ZNF584 SLC17A1 CIDEC APLF GHRL RESF1 MALSU1 CDKN2A SAMD15 UPF3A BTBD8 NCOA1 TRIM64C CLDN25 OR6N2 FANCE HEMK1 MFSD6L ZNF622 GTF2F1 THEM4 OR1M1 ANKDD1B CXCL16 TNFSF9 CMTM6 MRPS35 RANBP3L CCDC154 ANKRD31 HPX ZBTB10 STXBP4 APOBEC3B RNF135 CDCA4 SLC16A4 LGALS14 EFHB AMHR2 IQCC MRPL1 CCL24 CCN6 FMO5 ACADL CLEC14A VASP ZNF599 OR51A7 OR52R1 GPLD1 OR4C12 CD72 MRPS23 PDHX PATL2 ENTREP2 CFH C9orf43 NRIP2 APOBEC3A PRSS16 BPHL OR5C1 BCO2 ACBD5 CCDC102B TMC5 USP45 STRA8 POU2F1 MYBPH ZNF683 OCA2 CER1 PPP1R15A NUDT17 TMEM260 PRSS53 SIRPA BRME1 SCN7A RHBDD3 MRGPRD GSTA1 NUP42 UBQLNL ADGRE3 TAS2R16 GSDMC TAS2R46 C9orf50 FCRL3 TMEM223 APOF ECH1 BCKDHB KLK15 GINS4 SAMD3 CCDC190 SUPT7L PER2 OR1L3 MYOC DMRTB1 SFTPD PALM3 C14orf39 FGFBP1 DSC3 ANGPTL3 CD4 FIRRM MTG1 KDM7A EVI2A PI4K2B NEIL3 VPS37C SLC22A10 CLBA1 ZSCAN5B SPZ1 OR4F6 ADH7 IGSF23 SLC16A11 PLLP PNMA8A AGER POM121L2 SNTN ZNF674 SLC15A5 KIAA1143 HSD17B8 FCRL5 IFNAR1 VPS72 RDH16 SIRPB2 CCDC78 TEKT2 DYTN KLHDC7B CLDN15 RILP OR9K2 EGFL6 OR4C46 USHBP1 MICAL2 TRIM40 NMRAL1 TERB1 PCED1B KRT77 SLC39A4 PDCD2L MRPS30 HSD17B12 TRIM77 CDC25C TAS1R1 POLI SMCO2 HLA-DMB PSTK TTLL8 OR10AG1 NOL12 DZIP1 ENTHD1 GCC1 NUDT14 LRRC31 ARPC2 OR10K1 BRIP1 FAM111B PLIN2 RAD9B ST7L ARL13A LIPJ USP16 SPAM1 CENPQ DHRS4 SP4 ZNHIT6 CD44 GIMAP8 PRR23A ZNF605 PAOX OR1J1 OR4F15 CCDC82 ANKZF1 MS4A3 ZNF239 CD1E TEX28 MAP7D1 KRT32 SERPINB4 BLZF1 CNGB1 SPATA25 CROT LAG3 TF OR2AG2 SAXO6 ZP2 TARS2 CLIC5 FCAR MRAP TMEM86B DMRTC2 PNMA1 CD180 OR6Y1 NCCRP1 FCRL1 XAF1 VGLL1 ZGPAT OR10V1 SLC35F4 UPP2 SLC22A13 CD9 OR10J5 ULBP3 CD244 RNF212B PIMREG CCDC185 KRT74 ADAM32 ERCC6L2 KLRD1 NFE2L3 MRPL16 OR2T12 POC5 PLG CD48 RUFY4 SFTPC SIX1 TMPRSS11D OR6K2 LYPD8 HROB MUC15 RSPH4A DNAJB7 ACSM1 MSANTD1 TKTL1 QRICH2 OR4K14 MOGAT3 RTL3 C4BPA CFAP107 ADAT1 ARHGAP29 CKAP2L CHLSN PNLIPRP3
